Paper: PMC4641842
Source: Rummagene, which extracts columns of genes from supplementary tables. Genes are given as human symbols even where the study used another organism, and not in the table's order.

Column: v1.xml-Table_1-Symbol
Genes (25): CD247, DDX10, HES6, RASD1, FAM234B, TMEM150A, GEMIN2, CCDC93, SBK1, STYK1, PALLD, SETD3, ADORA3, RGL2, ADHFE1, CRYBB3, NEUROD4, RSAD2, MYOM3, PCDHGC5, TUBA1A, NHLH2, LMTK1, CLDN10, GRM1
